Source: Rummagene, which extracts columns of genes from supplementary tables. Genes are given as human symbols even where the study used another organism, and not in the table's order.

Genes (63): ABCD2, ABHD5, ACLY, ACTB, ACYP2, ADH1A, ADPGK, ALG2, ARL2, BCAT2, COPS6, DDI2, DLD, DPY30, ECH1, EDF1, EWSR1, FAS, FMO5, GMPR, HELZ2, HEY2, HMGB1, HMGB3, HMOX1, HNRNPK, HOGA1, HSPB1, IMPA2, MFAP5, MIA2, MLEC, MRS2, MTCH2, NISCH, OSTF1, OTUB1, PGK1, PNKD, PPP5C, PRKRA, PSMD9, PTCD3, PYGL, QKI, RAB8A, RACK1, RER1, RHOT1, S100B, SERPINF2, SGCE, SKP1, SNX9, SRSF2, STK39, STRN, SUN2, TMCO1, TMLHE, TPT1, VASP, VDAC2
Column: PHY2-13-e70405-s001.docx-5-Protein

Genes (154): ACBD3, ACOT1, ACY1, ALDOB, ANXA11, ANXA4, ARPC2, ASAH1, ATP5PO, B3GALT4, BNIP3, CAPG, CBS, CBX1, CCN2, CCS, CDS2, CDV3, CHMP6, CLIP1, CLPB, CMBL, CMPK2, CNN2, CNN3, COASY, COPG2, COPZ1, CPSF7, CSPG4, CTRB1, CUL2, DCTN1, DCXR, DDB1, DHDH, DHX15, DMD, DTNA, ECM1, EDF1, EFEMP2, EHD1, EHD2, EIF3E, EIF3G, EMC10, ENAH, ERP27, ESAM, ESYT1, FABP5, FBLN2, FDX1, FLNA, FOLH1, FUS, G6PD, GLIPR2, GSTA2, HACL2, HDHD5, HINT3, HMGN5, HNRNPC, HSD17B10, HSDL2, HSPB8, IDE, ILK, IMPA1, INPPL1, ISCU, ITIH4, ITPR1, KANK2, KANK3, KRT7, KRT86, LAD1, LAMC1, LBR, LDHA, LGMN, LRBA, LXN, MCU, MRM3, MTAP, MTCH1, MYH10, MYH14, MYL6, MYLK, MYO1C, MYO6, NCDN, NCEH1, NENF, NET1, NONO, NOS3, NPLOC4, NRP2, OTUB1, PADI4, PAK1, PCNA, PERM1, PEX5, PGM1, PHB2, PODXL, POSTN, PPIL1, PPM1A, PPME1, PRDX6, PSMD9, PSME1, PTH, RAB10, RBM14, RBM3, RIOX2, RNF44, RSU1, S100G, SEPTIN4, SEPTIN9, SF3B1, SGCE, SIRPA, SLC25A10, SNRPD1, SRP68, SSBP1, STIP1, STRN, STRN3, STX7, TBCD, THSD4, TIMM50, TKFC, TOMM40, TOP1, TPM1, TPM2, TPPP, U2SURP, UBR4, VPS51, WDR77
Column: PHY2-13-e70405-s001.docx-6-Protein

Paper: PMC12172570
